Paper: PMC12155364
Source: Rummagene, which extracts columns of genes from supplementary tables. Genes are given as human symbols even where the study used another organism, and not in the table's order.

Column: ijms-26-05371.nxml-Table_1-Gene
Genes (5): ANGPT2 GAPDH PGF PLAC8 VEGFA
